Paper: PMC10950784 (part 4 of 4)
Source: Rummagene, which extracts columns of genes from supplementary tables. Genes are given as human symbols even where the study used another organism, and not in the table's order.

Column: 43587_2024_575_MOESM3_ESM.xlsx-Ca2_-Sen_D3-Genes
Genes (469): SLC3A2, PRNP, ENPP2, PSMB7, ICAM1, RPS13, SUMO2, PUM2, PSMD8, ALDOC, LTBP1, TNFRSF1A, PSMA4, CXCL1, ARPC4, DUT, PRPF38A, EMILIN1, AHCY, PSMB6, TAGLN, NCSTN, HADHA, IGFBP5, PDIA4, UBR4, REXO2, GGH, LOX, EIF6, HNRNPU, FKBP1A, PPP2R1A, DDB1, PTPN13, SF3B3, RAB2B, HLA-A, MARCKSL1, MOB1B, RAB6A, RANBP1, LMNB2, HNRNPH3, FBN1, PCBP2, VGF, S100A16, MXRA8, SCRN1, CYFIP2, RAB7A, SH3GL1, SOD3, PTX3, CDC34, CNOT12, IPO9, COL6A1, HINT1, RPL36, CYFIP1, GNG12, ITGA5, ATOX1, MVD, MOXD1, MYO1B, APOD, STAT1, RPL18, MATR3, FBXL18, RHOC, SH3BGRL, MAT2A, PIN1, HMGA2, CXCL12, TUBA1A, MAN1A1, CORO1B, RBM7, RPL27, SYNCRIP, GNAI2, ALYREF, EIF4EBP1, PTMS, RRM2B, EFEMP1, COPE, RPS27, HNRNPD, CCT3, COL5A2, LGALS1, BCAT1, TUBB2A, ADD1, UBA52, TXNDC17, RPL10, SERPINF1, PDZK1, FUCA2, NID2, HNRNPA1, MYL6, PRDX5, CLU, NRG1, RPS5, PPP1CC, BAX, MTPN, CDH6, ITM2B, MYL12A, RPL13A, NT5E, TUFM, RCN2, TBXAS1, ANPEP, RPS27L, HMGB3, PAICS, UBB, RPS11, SLC39A14, ANP32B, DARS2, PAFAH1B2, RPL18A, KHSRP, CRIP2, RAB5B, SHCBP1, MYL9, COL3A1, AEBP1, MYH10, GAS6, FUBP1, PTGES3, GDI1, PCCA, ACLY, NID1, ACOT7, IGFBP7, COMT, CTSC, CSTB, RPLP2, EPB41L3, SEPTIN11, CD63, LOXL2, CAPZB, LAMB1, CD81, FGFR1, HGF, HTRA1, PRPS2, MXRA5, TRRAP, RPS29, VAMP3, CXCL8, CDC42, DDX39A, PON2, ANXA2, SERBP1, RPL4, SIL1, UGDH, HSPA5, COMP, DHFR, LUM, AKR1C1, RPS16, ENO1, FAS, PRDX6, MYDGF, HNRNPAB, PABPC1, ATP6AP1, PPIA, PFN2, RBMX, PHPT1, MAP1B, EHD1, PARVA, KITLG, TGFB1, CTHRC1, QPRT, SERPINH1, RRM2, HNRNPA3, DSTN, CD59, TAGLN2, CLTC, NNMT, RRBP1, PHGDH, HSPB1, SUMF2, CFL2, LRBA, BCL2L13, SNRNP200, ISOC1, KANK2, CYB5R3, PLAU, CYCS, ATP6AP2, LMNB1, PARK7, CDH13, EGFR, RACGAP1, XPO1, EPB41L2, THBS2, APP, STMN1, ADAM10, COL14A1, ABCC1, HSPD1, ITGAV, DBN1, MANF, SNRPG, HNRNPDL, IL6ST, UFM1, PEBP1, MAP2, RPS28, TBCB, DBNL, RPL31, HNRNPA2B1, CBX3, CTSL, SERPINB2, PPIH, VCAN, EIF4A2, NSF, DCN, IDH1, SPTAN1, MAN2B2, COL4A2, HBD, TNC, HDGF, SPIN1, CAMK2D, CALD1, CAPZA1, IL6, RPS26, GM2A, CKAP4, POSTN, F3, VEGFA, RPLP1, NOMO3, HMGB1, GDF15, CSF1, PXDN, TPM2, FBLN1, ERCC6L, SFPQ, ITGB3, DYNC1LI2, TUBA1B, SMPD1, COTL1, RBMS2, TTYH3, RPS19, AP2A1, PTBP1, DST, PFKP, ITGB1, ANXA1, ZNF207, GOLM1, DYNLL1, EIF3F, PLOD2, BLZF1, GSTO1, BAG3, MSH2, CCL26, DPYSL3, TKT, PYGB, SAMD4A, COL4A1, FERMT2, RNH1, GFM1, DNAJB11, ETHE1, COL18A1, PLIN3, ACO2, ILF3, GALNT5, NUP155, PRDX4, SLC25A5, FLNC, HMGN2, CD248, NASP, PHB1, C1R, LMAN1, GSN, ATP2B4, RPS14, SH3BGRL3, CAP1, RAB32, NAGLU, MINK1, ACAT2, HNRNPK, RAB5C, COL15A1, ACTR1A, SET, RPL15, SDC4, PPT1, CTSD, HSP90B1, CALR, AKAP12, COL7A1, SLC2A1, EHBP1, SMTN, MVP, DDAH1, DOCK10, PCMT1, OS9, S100A4, RPS12, EEF1B2, TPM4, RPS4X, MAP4, ANXA6, SRRT, CSPG4, OPTN, PEA15, CKB, GSTP1, FDPS, TUBB6, PSMD2, GRN, RAB1A, STIM2, NEDD1, RPL27A, TYMS, GMFB, PCOLCE, LAMA1, C1S, SERPINE1, FBN2, PRDX2, PANK2, NPC2, WDR37, PTK7, AHNAK, CTPS1, COL12A1, MYL12B, COL6A3, COL5A1, RPL35, ACO1, HSPA2, CAPNS1, S100A11, MFAP4, GPX1, SLC1A5, HRAS, SDF4, CCL2, TNFRSF1B, TOP1, STC2, COL1A1, HNRNPM, FUS, GMPS, LAMA4, USP5, TFPI2, CDC37, NUP85, NOMO1, FLNA, CDK1, GBE1, COL6A2, CSE1L, TFG, FSTL1, NUTF2, MMP10, HNRNPC, CTSZ, FABP3, CDH2, ALDH1L2, PRPF19, LMAN2, COLGALT1, PAFAH2, UCHL1, VAT1, PCNA, PRCP, IGFBP6, PAM, MAMDC2, CAMK2B, EIF3I, SMS, SDCBP, NUCLEOLIN, PDLIM5, DNASE2, UBC, THBS1, MTHFD2, MDH2, RAB11A

Column: 43587_2024_575_MOESM3_ESM.xlsx-Ca2_-Sen_D4-Genes
Genes (499): TNFRSF1A, ANXA2, SYNCRIP, DARS2, SLC25A6, RACGAP1, RRBP1, RPL36, ENPP2, CALR, HNRNPH3, PLEC, CXCL12, PGD, PTGES3, SNX18, DIDO1, MAMDC2, RPL31, CTPS1, RPS27, A2M, RPLP1, GOLM1, S100A11, ANXA3, RPS11, IGFBP3, CSF1, MYL12A, MDH2, DDX39A, DHFR, TGFBI, MT1E, CTSZ, EIF6, RPL10, PLIN3, PPP1CA, MYL12B, PC, EIF4EBP1, GM2A, PLAU, CANX, TRRAP, RPL18, RPL15, CD63, EEF1A1, CD59, HEXB, PPP2R1A, MAP4K4, FUS, CSE1L, THBS2, CXCL5, PRDX2, COLGALT1, COTL1, PRPF38A, RPS18, HNRNPD, SLC2A1, ACOT7, MMP14, TUBB2B, DBN1, MFGE8, PCNA, NOP14, MINK1, VASP, ETHE1, TOMM34, CCT5, SRRT, AEBP1, LMAN1, GPX1, NASP, PCBP2, ERCC6L, PRPF19, BST1, ITGAV, FN1, RPSA, GSN, GBE1, PPIH, HSPA2, RPLP2, RPL34, LUM, CXCL8, THBS1, DBNL, SERPING1, ANXA1, ITGA2, GMPS, COL6A3, TNFRSF1B, NUCLEOLIN, SERPINH1, PSMD8, CAPG, SET, ENO1, PLAT, MARCKSL1, PAM, ERP44, RPS29, SPIN1, CTSD, SIL1, SCRN1, NAGLU, APOD, GREM2, TMEM259, FUBP1, ACTG1, LOXL2, MVP, GNG12, ACTG2, NCOA5, NSF, STAT1, ANPEP, HSPD1, LTBP1, SMPD1, SH3BGRL3, HNRNPM, HADHA, TTYH3, TAGLN, MSN, TKT, APP, CORO1B, ESYT1, STOM, CTSL, RHOC, COPE, LMNB2, SSBP1, PPIA, STC2, BCL2L13, GNPTG, FBN1, PSMA4, HNRNPK, CBX3, CYFIP2, MMP10, GLRX, TIMP1, PDLIM1, TAGLN2, SERPINE1, UGDH, GSPT1, PHPT1, GSTP1, FLNA, AAMDC, SPOCK1, AHCY, TXNDC5, COL15A1, NT5E, COL14A1, NNMT, LMNB1, COL4A2, SNRNP200, MAN2B2, ALDH1L2, COL4A1, GDF15, IL6ST, ELAVL1, MVD, LRBA, ITM2B, TALDO1, NUTF2, AKR1C1, RPS5, AHNAK, NR3C1, GDI1, IGFBP4, SERPINE2, UBA52, NCF2, SNRPG, UCHL1, ACTR1A, VEGFA, PFKP, PPT1, RPS27L, EHD1, HNRNPC, NEDD1, CTHRC1, COL5A1, G3BP1, CCL2, CD109, ABCC1, NOMO3, B4GALT1, ACTR2, NUP155, RAD23B, PRDX6, ANP32B, C1R, MMP2, MAN1A1, URB1, HSPH1, MAP4, ITGB3, RAB2B, PPP1CC, JUP, FBLN1, TFPI2, PTMS, LGALS1, RAB11A, SUMF2, RPL22, GALNT5, DOCK10, CKB, HSP90AB1, COL6A2, KANK2, VCAN, PTPRK, TPBG, RBMX, CUTA, FBN2, DPYSL2, TXNDC17, FBLN5, MLLT1, RICTOR, RPS28, HMGN2, LAMA1, NOMO1, EIF4A2, LTA4H, SMARCA4, SLK, LOX, SERPINB2, ZNF207, POSTN, UFM1, TBCB, QPRT, GGH, PRDX5, SH3GL1, COL7A1, FUCA2, SLC25A5, VAMP3, HNRNPU, TNFRSF10C, ATOX1, PRCP, PRDX4, SHCBP1, PTGS1, RAB5B, IPO9, PPP1R14B, MSH2, CLUH, TLN1, SLC39A14, ILF3, F3, MMP3, RPL13A, PRSS23, CDC34, SEC23A, FAS, NUP85, HNRNPA1, UBB, COL11A1, HNRNPA3, PACS2, HMGB3, DDAH1, MAT2A, MTHFD2, PON2, SFPQ, RPE, HSPA13, OPTN, NPC2, YWHAH, RNH1, HLA-B, PTBP1, FGFR1, RBMS2, MXRA5, SMS, PDIA3, MOXD1, TUBA1A, CAMK2D, PTPN13, TGFB1, LRRC59, RPL35, EZR, COL18A1, CDH13, MANF, UBR4, CALU, PHGDH, COL1A1, CSTB, REXO2, PPAT, VEGFC, HSPA5, RPS14, FLNB, TPM2, SH3BGRL, PLAUR, SOD3, EEF1B2, HLA-A, TXNRD1, PA2G4, ALDOC, PEBP1, HMGA1, LAMB1, PRPS2, CSRP2, TPM4, RRM2B, ATP6AP1, CDK1, GNAI2, EMILIN1, CNOT12, DPP4, KHSRP, EFEMP1, SF3B3, GAS6, TUBA1B, NID1, HSP90B1, TXN, DST, MYH9, PDIA6, UBE2V2, IGFBP6, RAB32, PCOLCE, FERMT2, MYO1B, CSPG4, PFN2, HMGB1, SERPINF1, PUM2, PYGB, TUBB6, SDF4, RPS12, COL6A1, CDC37, SLC1A5, MYDGF, CXCL1, TYMS, RPL27, COMT, S100A6, DYNC1LI2, COL5A2, HNRNPA2B1, VPS39, NPM1, MYL9, PLOD3, PSMA3, MYH10, MYL6, RRM2, DDB1, RPL18A, ABR, UBC, CDH6, HNRNPDL, GTF2F2, GPI, STIM2, FYN, XPO1, MRC2, COL12A1, LRP8, ATP1A1, RANBP1, CDH2, LMAN2, ATP2B4, ITGA5, ACAT2, C1S, FABP5, HDGF, PARK7, MAP2, LTBP2, EIF3F, TNC, ACO2, DUT, NAMPT, NAP1L1, VAT1, CD248, RPL21, TPM1, MT2A, TUBB2A, FSTL1, FABP3, NCSTN, ACTN1, FDPS, PEA15, CFL2, RCN3, SDC4, TBXAS1, PPIB, RBM7, NEDD8, PXDN, SYNPO, CAPNS1, RPS19, ABCF1, EGFR, PIN1, AP2A1, GRN, DNAJB11, PVR, HNRNPAB, PDIA4, SERBP1, MATR3, CYB5R3, CMTM6, PSMB6, SLC3A2, NRG1, ATP6AP2, CPQ, AREG, TPD52L2, CD81, PLOD2

Column: 43587_2024_575_MOESM3_ESM.xlsx-Ca2_-Sen_D6-Genes
Genes (399): TNC, PRDX6, RRM2B, HNRNPH1, API5, CPQ, PCBP2, THBS2, SERPINB2, LIMA1, IGFBP3, LTBP2, FBN1, EIF4G2, LMNA, CSPG4, MFGE8, MAN2B1, COMT, PSAP, SLC25A5, KHSRP, FAS, ACTN1, CXCL12, RAP1B, COL12A1, STOM, NDRG1, CXCL1, PPIP5K2, MSH2, TRRAP, GGH, PPP1R14B, ACOT7, FABP3, DUT, COL14A1, PLAT, ACTG2, IGFBP7, HMGB3, LAMA4, RBM3, CXCL5, PLS3, NPM1, VAMP3, HEXB, ITGA5, CD63, ILF3, PSMD2, SNRNP200, UBB, GNL2, PGLS, TTYH3, BCL2L13, CD59, VPS39, WDR1, PRPS2, CTSA, SLC1A5, PRPF38A, HNRNPD, COL4A2, NCF2, PDCD5, NOMO3, SERPINE1, NPC2, RHOC, PXDN, PRPF19, EFNB1, CTPS1, TYMS, NUCB1, LRRC59, TNFRSF10C, NRP1, LGALS3BP, ZNF207, PDLIM1, GNS, PRNP, FUBP1, RPL7A, DPP4, CDH13, SSB, PA2G4, CSTB, VEGFC, SERPINH1, PPAT, TIMP2, UCHL1, RRM2, DNASE2, SYNPO, GNPTG, JUP, CSE1L, EHBP1, S100A10, PTPN13, GNAI2, SERPINE2, RANBP1, SMPD1, COL6A3, FUS, CTSB, LRBA, QSOX1, LMAN2, FLNA, PYGB, PDLIM5, HNRNPA2B1, GGCT, IGFBP2, VAT1, RAN, G6PD, CXCL2, TAGLN2, RB1, FERMT2, GTF2F2, UTRN, TNFRSF1B, PRMT1, IPO5, GSPT1, TGFB1, SF3B3, RNH1, PAM, NOP14, AEBP1, NRG1, SERPING1, CTSZ, PLAU, MMP10, TUBB6, HSP90AB1, VASP, PLAUR, SERBP1, MAP4K4, PRDX2, HNRNPU, IL6ST, EFEMP2, BMS1, PLIN3, TCP1, NCSTN, HDGF, RBMX, MMP3, LAMA5, TUBB4B, GMPS, HNRNPAB, SET, HMGN2, NUCLEOLIN, RPS18, COL5A1, LAMB2, TPM3, PEBP1, CCT6A, ACTB, YWHAH, GSTP1, MAN2B2, NCOA5, RRBP1, TUBA1B, AKR1C1, EIF4A2, GM2A, TUBA1C, NUP155, ANPEP, PPP2R1A, CYCS, HSPA5, CDK1, RAB5B, GPX1, AGRN, FBN2, NT5E, PEA15, HADHA, CTSD, PCNA, NSF, ABCC1, CST1, UGP2, DPYSL2, CSRP2, TPM2, GRN, ATP6AP2, KPNB1, PCOLCE, DHFR, DDX39A, LMNB1, ITGA2, CDH6, HNRNPM, NAGLU, PTMS, CNN2, ICAM5, GALNT5, ERCC6L, BSG, PRDX5, RUVBL1, EPB41L3, NASP, ELAVL1, IPO9, CST3, FRYL, UBA52, CORO1C, ATP6AP1, SUMF2, PAFAH2, RUVBL2, SLC39A14, STRBP, STIP1, SYNCRIP, EIF4EBP1, FSTL1, MANBA, GAS6, PPT1, HSPA2, SLK, DOCK10, HSPE1, LAMP1, BAX, APLP2, PON2, MINK1, PHPT1, HNRNPA1, OPTN, PPP1CA, URB1, AKAP12, SLC25A6, CD81, SIL1, ITM2B, MYH10, COL5A2, PRKAR1A, NR3C1, BGN, NUP85, TFPI2, ARPC5, PTBP1, PVR, FBLN5, KIAA0930, COL4A1, FABP5, CYFIP2, CCT5, SNRPG, VEGFB, NEDD8, HSPD1, SH3BGRL3, SRRT, GDF15, UBE2N, ITGAV, SFPQ, SHCBP1, ACTG1, PSMA4, DARS2, TXNRD1, FKBP1A, EIF2S1, PTGES3, COL15A1, ALYREF, PNP, NAP1L1, TPM4, HTRA1, AHNAK, LASP1, DNAJC8, QPRT, IGFBP4, ENO1, PPP1CC, PDIA4, A2M, SMTN, MYO1B, NEDD1, GAA, CD248, DNAJB11, LMNB2, TGFBI, HNRNPK, ATOX1, SPIN1, LRP8, OS9, ACTR2, CKB, CYB5R3, EZR, TMEM259, DPP7, UBE2V2, RBM7, MANF, ENPP2, STMN1, TPP1, G3BP1, SLC3A2, XPO1, MAT2A, SMS, HNRNPH3, UGDH, TKT, HNRNPDL, POTEE, CDS2, FHOD1, CAMK2B, NID1, TPM1, FYN, MYDGF, HEXA, PRSS23, PAICS, F10, PFKP, MYH9, COL1A1, SEC13, GSN, CBX2, MXRA5, SEC23A, ACTA2, DBI, NGF, PC, LAMC2, CDH2, FDPS, THY1, PLOD1, ANP32B, RACGAP1, SH3BGRL, MVP, CCT2, MSN, IGFBP6, HNRNPA3, APP, SDF4, MAPRE1, MRTO4, HMGB1, SH3GL1, ITGB3

Column: 43587_2024_575_MOESM3_ESM.xlsx-Ca2_-Sen_D8-Genes
Genes (759): TAGLN, CMPK1, GNL2, VPS39, CDH2, EIF3A, MTHFR, OPTN, PCBP2, GMPPB, MAP2, CAPZA1, PRPS2, SMS, EIF4G2, RPS7, EIF3I, LUM, ICAM5, SET, TOR1AIP1, MYL12A, ARCN1, FERMT2, ALDOC, SEC22B, CCT8, BMS1, KIAA0930, GOT1, PTK7, TOMM34, ARPC5, TPM2, PDIA6, HNRNPK, FLNA, CPQ, PSMB2, ANXA2, HNRNPH1, MMP10, AGAP3, ACAT2, TWF1, RABEP2, COL12A1, PSMD8, STMN1, GALNT5, ETF1, RRM2, GPI, GAA, PSMB4, CPTP, LGALS3, TUFM, FYN, MMP14, B2M, PTGR1, API5, NUDC, UGP2, NCF2, CXCL10, PSMA4, LAMA4, PTPN13, PAFAH1B3, NUP155, GNG12, QSOX1, RPS9, ELAVL1, GMFB, CYCS, RAN, COL6A2, HMGA2, PRELP, SDC4, PDLIM7, FSCN1, FBN2, SMPD1, NAP1L1, FGFR1, VAT1, PSMD6, PLOD3, XPO1, TMEM259, PLXNB2, RAB10, RPL24, SOD3, CDH6, SLC25A5, TIMP2, TNFRSF1A, PDLIM1, CLU, WDR1, RRP7A, SHCBP1, TRHDE, PANK3, GALNT2, TPP1, BCL2L13, CTSB, PRSS3, MSN, C1R, RAP1B, THBS2, KRT10, PFKP, PARK7, TUBA1B, IL6, SPARC, KIAA1671, SLC33A1, TUBB2A, CC2D1B, ITGA2, HSPE1, PTGDS, CLASP2, LGALS3BP, IDH3B, ITM2B, SH3BGRL, PPFIBP1, GAS6, GSTP1, FAM3C, CDC42, USP5, FTSJ3, TXN, SAMD4A, CRIP2, TPT1, PPIB, APOE, TSPAN9, ADAM10, COL4A1, CDK20, HMGB1, C4A, TUBB6, RPL21, SLC39A14, PPT1, VEGFA, HMGN2, HK2, EIF5AL1, CFH, ANP32B, AK2, PPIP5K2, COL1A1, NME2, HSPA8, ESYT1, MAPRE1, CTPS1, GAPDH, DDX39A, PTMS, PRDX5, PNP, CALU, LRP8, COLGALT1, ZNF207, MAN2B1, RAB32, CTHRC1, PLAUR, SERPINE2, SNRPG, FGFR3, RPS27A, SERPINE1, HSP90AB1, COL3A1, ZNG1E, HEXA, LYN, IGF2R, ACTG1, FKBP4, CD59, PDCD5, LRRC59, SLC3A2, RTCB, PPIA, AIMP1, HSPA9, SUMO3, ADAM9, GFM1, UPF2, NRP1, NPM1, PPAT, APOB, TUBA1A, MDH1, PRPF19, SOD2, NGF, NPC2, RPS21, ECD, PIN1, EIF4EBP1, GPC1, NCSTN, EIF4G3, ANPEP, GRN, RAB38, IQGAP1, PSMD2, CCT2, HDGF, CYFIP2, LIMA1, SNRPD3, COL5A2, CDS2, MRTO4, SYNPO, GOLGA1, ACTB, GSPT1, RAB1B, PRMT1, MYDGF, RAB5B, PLTP, PSMC6, G3BP1, AKR1C1, COL6A1, RUVBL2, RPL36A, ATP2B4, PRDX6, VCP, SPTAN1, ATP6AP2, IL18, C1S, CFL1, SMTN, PAM, LRBA, PPP1CC, PDCD6IP, FUBP1, MANF, SEC23A, SERPINF1, ITGA3, ARHGEF18, ACTA2, RABGAP1, KIF1B, ACO1, GNB2, THY1, LAMC1, HRAS, HEXB, CLEC3B, CCT5, CBX3, PDIA3, HNRNPM, GSN, HSPB1, SPOCK1, TGFB1, CALR, EFEMP2, APOD, PLOD2, UBE2V2, TXLNA, PGK1, STOM, HTRA1, PPP1R14B, MTPN, PGD, RPLP0, VIM, DENND4A, SART1, HNRNPDL, HINT1, STIP1, FKBP1A, TUBA1C, TOP1, LTBP4, LTBP1, EPB41L3, ARPC3, ASPH, RNPS1, GOLGB1, NNMT, KATNAL2, HLA-C, TNFRSF11B, ARPC1A, CAPN2, PAICS, SLC2A1, SRP72, CYB5R3, QPRT, HSP90AA1, EEF2, F3, STAT1, YWHAQ, NEDD1, RPS13, MANBA, HNRNPAB, S100A4, MOXD1, NANS, GNPTG, IGFBP7, ITGB3, GRPEL1, SERPING1, ACTR3, S100A16, PFN1, IGFBP5, BAX, ACSL4, EHD1, RRM2B, HNRNPC, TPI1, S100A11, PDXK, RPS19, SDCBP, PSMA3, DST, TAGLN2, SSB, EZR, LAP3, TRAP1, RPL22, PON2, AKR1C3, RHOC, MAMDC2, PHGDH, BSG, DUT, DNAJC8, PRCP, RALA, CKB, KANK2, HSPA13, TXNDC17, F10, RPL15, RPL13A, ACTC1, DPP7, HK1, AURKAIP1, RRBP1, EIF3B, ALYREF, SEPTIN9, PSMB6, MAP4, CTSA, NDRG1, NOMO3, PCNA, PFDN1, VTN, RDX, SERPINH1, CAPZB, LAMB1, SQSTM1, CNN2, COL4A2, CLIC4, PHC2, TWF2, PRKAR2A, NR3C1, PDLIM4, ACTN1, DYNLL1, CTSC, AKAP12, CLTA, NUCB1, IMPA1, PKM, EIF2S1, RPL14, LASP1, HSPA4, UBR4, TNIK, UBA6, ISOC1, DNAJA2, HSPA2, SF3B3, ITPR1, FHOD1, SEPTIN11, DDB1, MMP3, PSMA5, GNS, URB1, CAPG, ACAP2, NAA25, RBM7, TFPI2, TKT, PXDN, CCT4, ACTG2, PSMC1, PLEC, MACF1, RB1, CDC37, PCMT1, MT2A, PHB1, EEF1A1, NEDD8, FRYL, RCN3, ANXA1, MSH2, MYO1B, PVR, CLTC, FABP5, UGDH, HGF, IPO9, VTA1, DCN, AREG, SRRT, PARVA, AGRN, ADH5, CAP1, CDH13, CTSZ, NT5E, GMPS, TPM1, LAMP1, EIF4A2, NEO1, CDK16, HSP90B1, ARHGDIA, GLUD1, YWHAH, VCAN, B4GALT1, NCOA5, NASP, TALDO1, UBE2N, PTGES2, CD44, CST3, ITGA5, FBLN5, ARPC2, FSTL1, GDI2, CCL2, PIGF, DYNC1LI2, GTF2F2, RAB33B, PSMB1, PRDX4, RPSA, MAN1A1, GGH, PDLIM5, DPP4, RAD23A, CSF1, PTGES, NAMPT, EIF6, KITLG, CFL2, HSPA5, ARPC4, ERCC6L, SIL1, GM2A, PLAT, IGFBP4, RPL19, CD109, RAD23B, C1RL, CDK1, VEGFC, MXRA5, MMP1, MATR3, CTSL, P4HA1, NAGLU, IPO5, APEH, RANBP1, YWHAG, CSE1L, TANC1, BCAT1, ILF3, NID1, RPS16, BTD, TNC, RPS2, NONO, VBP1, CSRP2, NME1, PTBP1, TUBB4B, ATP1A1, LSM3, FAS, MAT2A, HNRNPA1, PDIA4, SLK, LAMC2, C3, FLNB, HNRNPA2B1, PDAP1, PYGB, ATIC, GLRX3, RCN1, MYL6, COL18A1, ALCAM, PRKAR1A, C7, CXCL1, FUS, COPA, HNRNPA3, SH3GL1, A2M, CSPG4, ATRN, GDF15, EPB41L2, TBC1D4, GLRX, LRPPRC, RPE, MFGE8, DOCK10, COTL1, EIF4G1, PTGS1, FKBP9, TRIM4, TTYH3, HSD17B4, LMNA, RBMX, CAND2, TPM4, KIF5B, TSN, S100A10, S100A13, SPIN1, HNRNPU, UBA1, CSRP1, HNRNPD, LTBP2, PA2G4, SEC13, SFPQ, MMP2, PHPT1, PLOD1, RUVBL1, HNRNPH3, TWSG1, NID2, TPM3, COL14A1, SDF4, CLUH, VASP, HMGA1, GSTO1, LAMA5, CD81, TYMS, OS9, STC1, RPS26, RPL17, PRPF38A, BST1, LMAN2, RBM3, FLNC, MAP4K4, ACTR2, PRDX3, CCT6A, ICAM1, PLS3, MT1E, IGFBP3, KLC1, PROCR, LMNB2, DPYSL2, GNB1, ENO1, DARS2, KHSRP, MARCKSL1, PSMB7, DBI, TFRC, PRSS23, CTSD, S100A6, ATOX1, APLP2, IFI35, LRP1, EFNB1, APP, SSBP1, LMNB1, USP14, POSTN, ACLY, FGF7, DNAJB11, IMMT, C5, TBCA, CAB39, FASN, NUCLEOLIN, CCT3, RSF1, EFEMP1, SERBP1, DDX1, PSMC5, NUP93, JUP, HBD, PSMC2, LAMB2, GNAI2, TBXAS1, IGFBP2, HSPH1, NUP85, NOP14, SH3BGRL3, HMGB3, SDC2, MAN2B2, MAP2K1, DHFR, PSMA7, TCP1, FHL2, DNASE2, NUCB2, CORO1C, PPP1CA, VAMP3, RHOA, SLC25A6, PPIH, ACOT9, AHSA1, YWHAB, HSPD1, MFAP4, PFDN2, YWHAZ, EHD2, NRG1, FBLN1, CALM1, CCT7, PTGES3, TSR1, ATF7IP, SUCLA2, TXNDC5, SYNCRIP, CBR1, MASP1, CRMP1, KPNB1, PSAP, PRNP, YBX1, MINK1, IARS2, RPL35, PALLD

Column: 43587_2024_575_MOESM3_ESM.xlsx-Ca2_-SenD16-Genes
Genes (481): FAS, NUCLEOLIN, GTF2F2, EIF2S3, PHGDH, TNFRSF11B, LGALS3, G6PD, CCT5, LGALS3BP, DYNC1LI2, RBM3, VASP, TFPI2, CD63, LRBA, CYCS, FABP3, AEBP1, GALNT5, EFEMP2, MVP, TUBA1B, LSM3, KHSRP, PTGS1, RBM7, TUBB4B, HGF, ACTA2, COL7A1, VAT1, SPOCK1, GPX1, SH3GL1, F3, BCL2L13, DCN, HNRNPH3, PSMD6, PPT1, CTHRC1, CPOX, OS9, CD248, LMAN1, XPO1, HSP90B1, CCT8, IRS2, PSMC1, STOM, RRP7A, DPP4, CCT4, HDGF, TOR1AIP1, TPM1, RPL10A, PRCP, CDH6, FKBP9, URB1, C1S, ACTB, PPIP5K2, HNRNPAB, AKAP12, PFN1, DSP, NPM1, B4GALT1, NDRG1, IL6ST, AKR1C3, ITPR1, RPLP0, PDCD5, PPP1CB, SF3B3, AK2, COL18A1, NPC2, HSPA2, MMP14, SDCBP, ACTG2, RRM2, CDK1, PSMA3, CAND1, ALDOC, MXRA5, DSTN, GLRX3, COL11A1, PRDX6, FKBP10, PRPF38A, THY1, GAA, SNRNP200, EREG, ACTG1, ITGA5, TAGLN, DUT, MAN1A1, STC2, PXDN, DAG1, MMP2, RRM2B, MAP4K4, NUCB1, FN1, TCP1, RPS9, THBS1, SUB1, IGFBP6, TWSG1, PRSS3, PRSS23, LTBP1, PSAP, ATP6AP1, NANS, VAMP3, ICAM5, SERPINF1, NOMO3, ARPC5, SDF4, PHPT1, RAN, MANF, PCOLCE, TBXAS1, HSP90AA1, NSF, PRMT1, PSMA7, HNRNPC, GSN, EHD2, HK2, CSRP2, SPTBN1, SLC25A6, S100A16, SHCBP1, TTYH3, SRP72, HKDC1, DPYSL2, HNRNPA3, PALLD, TAGLN2, FDPS, MACF1, HLA-A, HSPE1, ZNG1E, RPS27A, RCN3, BGN, RPL5, GNPTG, GNL2, SERBP1, HNRNPA1, F10, RPS3, HSPA5, HEXB, PTBP1, MTHFD2, ACTR3, ATP6AP2, FGF7, EIF2S1, PRDX5, YWHAH, CLU, FBLN1, PPIB, PTX3, PVR, COL4A2, EIF4EBP1, HSPA13, NR3C1, MATR3, DOCK10, MAP1B, PPP1CA, HNRNPU, NRG1, GPC1, PDIA4, AKR1C1, HMGA2, DDX39A, PSMD2, SRRT, UGDH, NEDD1, RPS3A, KIAA0930, HMGA1, TWF2, TIMP1, ACTN1, STIP1, CRIP2, PSMC5, PTGR1, PFKP, CSTB, LUM, STAT1, VCAN, RHOA, C1R, CCT3, SIL1, SERPINE1, NAGLU, SPIN1, COL15A1, SDC4, PSMC6, GMPS, PNP, SET, HMGB1, COMT, NRP1, TOMM34, C7, ATIC, SEC23A, HSP90AB1, ALDH1B1, FLNC, ITGAV, PSMA4, CCT7, RAD23B, HSPA8, HNRNPM, RBMX, FLNB, HNRNPDL, SLC39A14, PROCR, LMNA, CKAP4, NUP155, MASP1, GDI2, EHHADH, LAMP1, HNRNPD, TPM4, FYN, LTBP2, SYNCRIP, NID2, EPB41L3, HMGB3, PTGES3, ANP32B, PRKAR2A, GGH, CORO1B, FUBP1, RANBP1, SQSTM1, PDIA3, PLAT, RACGAP1, SFPQ, PRPF19, CCL2, STMN1, COL4A1, CORO1C, SNRPG, IPO9, NCSTN, CLIC4, PSMB3, ACTR2, PLAUR, HSPA9, NUP85, HSPD1, MSH2, CYB5R3, ENO1, PEA15, TPI1, PGD, PTPN13, NEO1, GNS, NASP, COLGALT1, CTPS1, GNAI2, TGFB1, RUVBL2, DARS2, HNRNPA2B1, TUBA1A, HMGN2, MAN2B2, MANBA, PPIH, SH3BGRL, FLNA, HNRNPK, S100A13, RPL7, JUP, KITLG, SERPINB2, SLC2A1, API5, SMPD1, OPTN, GDF15, CLIC6, MINK1, TGFBI, COL5A1, FERMT2, ANPEP, CXCL5, ATOX1, PRNP, CBX3, CLASP2, P4HA2, ITM2B, MT2A, DST, TXLNA, EFEMP1, TUBB2A, UBE2N, GM2A, CALR, PPAT, ITGA2, LRRC59, MYH10, MSN, THBS2, DDAH1, NAP1L1, TKT, IGFBP7, CTSD, VEGFB, MVD, GLRX, PCNA, FABP5, ZNF207, PDIA6, CTSA, NOP14, PAICS, FKBP4, UBA52, GANAB, CCT2, SMTN, RPS7, SAMD4A, QPRT, VTN, ASPH, APP, PLS3, NID1, DHFR, CDS2, PSMB1, TIMP2, TPP1, TMEM259, CDH2, RPL4, CSPG4, CSE1L, CD44, PRPS2, PPP1R14B, PLAU, COL6A3, MAT2A, CSRP1, IGF2R, DNAJB11, RAB32, LMNB2, ALYREF, IPO5, BMS1, TRHDE, HBD, EMILIN1, CD81, TYMS, UCHL1, SCRN1, SYNPO, PDLIM1, ERCC6L, TPM3, SEPTIN9, CSTF2T, KPNB1, S100A6, PON2, PPP1CC, RPS2, CXCL12, PGM1, MYDGF, POSTN, FUS, ACSL4, PAM, PSME1, LMNB1, GRN, MT1E, MRC2, CKB, NUDC, ILF3, GPI, COL3A1, LMAN2, RDX, MRTO4, PA2G4, CYFIP2, RUVBL1, MMP3, GOLGB1, COL1A1, EZR, PGK1, SLC25A5, DYNC1H1, UGP2, UBE2V2, GOLM1, LAMB1, QSOX1, ATP1A1, SMS, CPQ, TUBA1C, MMP10, UPF2, NONO, CAP1, CCT6A, SERPINH1, ELAVL1, GAS6, A2M, MAPRE1, ADAM10
